Paper: PMC8367040 (part 2 of 2)
Source: Rummagene, which extracts columns of genes from supplementary tables. Genes are given as human symbols even where the study used another organism, and not in the table's order.

Column: cm9-134-1845-s001.xls-Union_genes-Gene_Symbol; cm9-134-1845-s002.xls-STC_analysis-genesymbol
Caption: Supplemental Digital Content
Genes (1577): NGFR, LDHA, SMO, SIVA1, CPNE2, ADAMDEC1, NTSR2, SLITRK4, CYYR1, DRD2, PAPOLG, NUDT12, SRRM4, OLFM3, CORIN, ZNF48, CBLN1, GABARAPL1, BST2, PCGF2, LAMP5, RPRM, DCLK3, KLF16, LRRC4, NR4A1, SGMS2, NIN, SLC38A11, KIF23, RASL10A, STK26, DIRAS3, OTX2, VWA5A, SLC35A1, COQ9, SLC25A43, HRH3, NDUFAF5, KIAA0930, USP6NL, ENTPD3, ISM1, MRPL2, PTGS2, ARL13B, GPC5, QKI, NFATC2, RAPGEF4, RANBP2, MAP6, LRRK2, PPM1L, GPX7, CHST8, FKBP5, IL6, LUM, SLC16A9, C11orf71, CP, RBM47, GREM2, KCNK10, DPYS, TMEM100, TRIM37, SBK1, IKZF1, PTPN5, SPTLC3, LPAR6, TDRP, CHIC2, SOX11, INIP, SART3, CECR2, CYB561, NMD3, TERB1, CEP68, SYNE2, AGPAT3, BTNL8, NSG2, TADA2B, ACTN2, HLA-DOA, CX3CR1, GOLIM4, QSOX1, CCNB1IP1, TLL1, HSPB3, NUDT1, HNRNPM, MT-CO1, MEGF10, NOP10, EPHA5, GNPTAB, MT-ATP6, RNASE6, APOC2, SUPT16H, DDIT3, RPL7L1, OLFML3, CYP2B6, PMAIP1, ZMYM6, CRTC1, MKX, PHC3, SLC2A1, NKX2-2, PHKG1, STK38L, LCP2, PROM1, CABP7, HLF, ACOX1, CREB5, CIRBP, SNAPC5, CPNE8, ADAM19, TSPAN16, SGPP2, ZNF780A, WAC, NEFM, SEMA6A, CNTLN, HNRNPDL, CCL3, HDHD3, TEX9, CALB1, DUSP6, ARRDC4, PPP4R4, PRPF38B, GCOM1, EZR, BSCL2, IRX3, FHIT, RAP1GAP, RAB11FIP1, GGA2, CLSPN, CACNA1G, ANO3, RERG, NPY2R, C9orf152, TSPYL1, NEFL, ATP2B2, COL8A2, ACOT4, TSPAN18, HSBP1L1, TREM2, FAM114A1, VPS54, GRB10, SCN1A, ZDHHC15, CABP4, OLFM4, TTC14, IL1R2, IL1B, TNFAIP6, PPP1R1A, ZSCAN23, SACK1A, PREPL, PTPRK, PKIB, CXCL6, RNF7, COCH, RNF34, VNN2, TRPM1, IGFBP2, HAPLN3, ST6GALNAC2, PRLR, ANK1, PECR, PTGIS, IFI6, RASGRP1, NDST4, FCGR1A, MAN1A1, NIP7, CLIC6, COL12A1, ZFP36, KCNJ13, DNPEP, ERI1, OPN3, AMOTL2, SYNPR, DPH3, C1QTNF6, ZNG1A, MACO1, NECTIN2, FAS, GNG4, CCDC39, SI, CNPY4, SELPLG, RAB3B, CTSB, ELL2, KCNJ16, NPFFR2, KLF9, LIMD1, ZNF655, WDR72, ZMYND8, RNF128, DOK5, RIMBP2, HEATR5A, CD14, BLNK, PDIA3, TSR1, HELZ, MAP3K20, IFI16, ACKR1, GFRA1, ZBTB21, DTNA, TAOK1, SETBP1, MT-ND6, BCL2L11, SNCG, CRY1, SLC43A3, CMKLR2, DRD1, ABTB3, ATP8A2, CYP1B1, MPPED2, EPHA3, SLC44A1, CD52, SLC7A3, MS4A7, LRRC55, TUSC3, TMEM106B, DIO2, IFIH1, RIN2, NEK6, LZTS1, HPGD, ANKRD34C, TIA1, ZBBX, SHISAL1, SLC40A1, ELMOD2, ASPH, HNRNPR, DNAJB6, SLC17A6, ERC1, ITGA9, CARTPT, CRB1, UCK2, TGFBR3, SNRNP25, COL3A1, NID1, CXCL11, GIMAP4, DLG1, SLC25A17, GRIA3, PEX26, UBL4B, SLC16A12, C7, KYNU, SLC27A2, PIGM, ZFX, SLC6A17, FOXJ1, SGMS1, HNRNPD, DNAJC6, CD48, GPATCH2, APH1B, PRPH, ZBTB2, DNAJC1, SYNPO2, TACR1, PGAP1, RBBP4, EP300, NINL, ACVR1C, MEF2C, GABRA5, CAPRIN1, GLS, IPO5, CD37, RGS1, TRA2A, ZNF547, CDC42SE1, S100A8, CPLANE2, MAML2, SLC36A1, INHBA, MAFF, FHDC1, MTMR3, TYW2, CPLANE1, RBM44, RGN, TBC1D12, CFAP90, EXT1, C1QTNF1, PPP3CB, ZNF605, NRG1, FCGR2B, SPCS3, GPCPD1, ETNPPL, IFT122, PRCP, STAT1, USP1, LHFPL6, RWDD3, KBTBD7, MT-ND2, RBBP9, LY86, MGA, RAB6A, EPG5, GNA14, KLHDC8A, SORCS3, SRSF4, AMACR, QRSL1, PECAM1, ZNF248, PTPRD, LNPEP, GEM, CAMK2G, MPZL1, MET, KCNE5, NMB, ADAMTS17, PIGB, PDHA1, SRSF11, CYB561D1, COL9A2, SPECC1, FANCC, ARHGAP19, APLNR, ZXDA, ARID2, CHMP2B, MYO16, HTR2A, METTL16, WIF1, TCERG1L, KLK5, GABRG2, DCUN1D1, SHROOM3, BICD1, LRATD2, RAB4A, CHCHD7, SCRN3, MYCL, SLC4A10, PLEKHA6, RPS27A, OCRL, PLP1, NFKB1, SREBF1, FOXO3, ARHGAP18, CREM, DHRS13, ZNF333, SCN3B, CLYBL, PDGFRL, CCL8, DUSP4, HEXIM2, CTNNAL1, ALCAM, ZNF783, PLXNA2, ANGPT2, SLC45A4, MT1X, TIMP3, PMM2, SENP5, NUP133, VAV3, CPED1, PPL, HERC6, UQCR11, MYNN, F5, EIF3A, SYT11, TRIM24, LRRC57, GGCX, LILRB1, GSAP, EED, PGPEP1, FKBP1B, UNC50, MEF2A, HSPA14, NR1D2, ZNF575, ESS2, SIK2, CCDC90B, AK1, PAWR, TEKT1, HSPBAP1, MSMO1, GABRQ, CLIC4, ALAD, COL14A1, KDM4C, PHF7, TPBG, TLR4, GNRH1, MYO1E, TRPM6, THRB, RAB3IP, POLR2L, ST6GALNAC3, EMCN, PTPRG, LLPH, FBXL7, MCM3AP, NINJ2, AVIL, XAF1, ITPR1, FBXL18, SLC44A3, PLPPR4, PIK3R1, EDNRA, RNF19A, UBE2F, DEGS1, VSTM4, MMP2, SDS, DYNC1I2, FBLN1, CXCL10, ROR1, GRIA1, CCR1, SALL1, CDR2, MXRA5, H6PD, PRKCH, DUSP2, EFHC1, SERPINB1, SAMSN1, UNK, MRPS30, KDM5B, CRH, SGCD, UGT8, RHOBTB3, VEGFC, COL4A2, GHITM, NDUFS1, SLC13A4, ACTG2, PARP2, STAC, NIPBL, SLC5A7, SLC1A6, MOSPD1, MAPK1, RABGAP1L, BSPRY, FYRD1, FAM13C, AKT1, MYOC, MASTL, CEP41, CHST11, RGS16, EIF2S1, VSIG1, KCNJ2, KIF27, AK4, ARRDC3, WNT16, KMT2A, IL1R1, ZNF207, AKT2, PTCD3, NSMCE4A, CHSY3, CELF3, C3AR1, SMG7, RXFP1, CRYZ, FCGR3B, STK4, C1QA, SCG2, LIN7A, AOC3, ZNF347, MCTP1, CSKMT, APOO, NMNAT3, CTSK, FA2H, RGS6, LAMA4, SLC15A2, CCDC88C, TESC, ANXA1, KLF12, PRICKLE2, NES, SYS1, GADD45B, DDX60, TRPM7, ELAVL4, DUSP19, AIM2, BTC, GALNT7, CENPK, PRKCA, CALY, TRIB1, FANCM, CHD1, HS3ST2, SS18, HS3ST1, KLHL1, RBPMS2, ASMT, KANK4, SSBP3, CLEC18A, SNRPA1, ELOC, RGS5, KATNAL1, TNC, JRKL, SRGAP1, RPL41, AASS, PDCD11, CACNA2D1, JADE1, FAM169A, SIDT2, ADGRD1, TMEM196, KIT, IKZF5, RICTOR, SPCS2, GPAM, S1PR5, KLHL24, STEAP4, TMEM88, ARHGAP9, IFITM3, FN1, PGAP2, RDH10, PAPSS2, GUCY2C, IL15, CIB2, CD86, TPMT, TEX26, AKR1B1, SCGN, SBSPON, ADRB2, PTGFR, PAQR8, MLLT11, PATJ, HTR2C, SLC31A1, AGAP2, MAP3K6, TES, SRGN, TNNT2, EML5, HSP90AB1, TLE1, CDH15, NPVF, IFIT1, PDZRN3, AMIGO2, CD69, SAA1, FKBP1A, NR4A2, DNAJA4, HDLBP, VCPKMT, TAC1, ANGPT1, CAB39L, LGALSL, EAF2, SNTB2, TESPA1, AGO1, LPAR3, MXRA7, DNALI1, NECTIN1, FBXO7, BMAL2, TRIP11, RFTN1, PSMF1, ANGPTL1, MFAP3L, CAMTA1, TGFBI, RARRES2, RASAL2, THBS1, ZNF626, TRMT9B, SV2C, NAPEPLD, SH3BGRL2, SATB1, TRERF1, MLLT6, BTN2A2, NETO1, RIMS1, CREB1, HEBP2, RUFY3, SLA, CA2, CLIC1, HHEX, WDR83, AMMECR1, USP34, KCNJ6, ZNF24, ZNF365, JAK2, GDAP2, ENG, ARK2C, MAP3K4, SRPX, GLUL, SYNCRIP, ASL, PNOC, SULF1, CFAP251, BRWD1, PLS1, FGF1, CCNG2, PGRMC1, SEZ6L, PSMG3, SERPINB6, ZNF283, PLSCR4, FSBP, DNA2, CSF3, KLRC3, BCKDHA, ANGPTL2, SPON2, TNFAIP3, RBM4B, TREML1, S100A10, SLC7A1, ALOX5, AJUBA, OGN, COL8A1, GABRA3, ASXL3, NR3C1, SEL1L3, MEIS1, GBP1, RPN2, FZD3, NGB, MEIG1, ARHGDIB, VIT, KMT5B, IGFBP7, FDFT1, SDHD, DCAF12L2, TENT5C, CNTNAP3, PLEKHF1, PEX1, ANKH, ZFYVE16, HECTD2, MRAP2, CENPF, MACROH2A1, ZNF518A, EMB, GTF3C4, STAM2, EXOSC7, INVS, MTFMT, KCNE4, RYR3, UBXN10, PYM1, MAK, RTTN, SFXN4, ARID5B, GPX3, SSTR2, BLOC1S6, UBLCP1, API5, EDNRB, ATRX, CNMD, MCOLN3, IFI44L, COA8, GNG12, AKR1E2, SPAG1, SORBS2, DCAF16, SLC44A5, SOX3, PDE1C, UNC13C, TM9SF3, CLEC14A, HMGCLL1, ENOX1, LINGO2, EGFL7, PCBP2, LRPPRC, PDK4, PDE6A, COL25A1, IREB2, TIPRL, CLTB, NCBP3, ICA1, DNAJC12, BACH2, CADPS2, COX7B, GSTA1, ARPP21, DOK6, PTGR1, RGS12, GBP2, ARHGAP6, ACSL6, PDE10A, ILK, ME3, POLE2, PKNOX2, SLC16A10, TCEA2, C18orf54, EEIG2, DACT2, METTL21A, AIFM2, LBH, COL9A1, TFPI, CALCR, PTPN4, CDIP1, SREK1, PDYN, FAM131B, DACH1, FMOD, SNTG2, PLXDC2, KCNJ12, FRMD3, PYGL, COL6A3, ICMT, CBR4, FBXL20, RAI14, RTN3, WWTR1, MINAR1, SLC66A3, NPAS4, DPYSL3, PRSS35, CDK6, RUNX2, RFX3, AKR1C1, TOR1AIP2, LNP1, FRMD5, BNC2, RYK, HLA-A, IRAK3, CCNT2, RAB11FIP4, FAM133A, ARHGAP36, CLCA2, ZNF540, ETV1, TIFA, CREBRF, S100A6, CBR3, SMAD7, LUC7L3, NKTR, RHOU, GSK3B, N4BP2L1, PTCHD1, KLHL13, PPP1R17, KDELR2, TMEFF2, CACNA1A, ZNF641, SPOP, FSTL1, OTULIN, SF3A1, SPATA22, PARM1, ADA2, PLK2, ANXA7, SOX6, RBM5, ADGRG2, RBPMS, GRAMD4, SEZ6, RASGRP2, CABLES1, C1QC, PSMB10, POLK, PEBP4, F2R, DDX54, FAM120AOS, SSTR1, CUX1, CAVIN2, ITSN2, TXNDC17, CAMK1G, ABCB10, ZFC3H1, MFN1, BAG1, PSD2, CXCL8, TRAK2, SLC39A9, MED23, CDK8, STX8, RXYLT1, LIF, NTNG2, IMPDH2, GCNT2, NXPH2, SOSTDC1, CHORDC1, EFHD2, DAB2, USP22, RHEX, TMEM18, MGP, MAP3K2, NFKBIZ, RGR, FPGT, CAMK2N1, NSDHL, ZFP30, STX17, EDIL3, SST, TIMM21, FAR2, ALOX5AP, CSF2RA, ENPP6, EGR2, NKX2-1, NAALAD2, PPP1R1B, DAPL1, CFB, GDPD2, NLK, MT-ND4L, CNTRL, KIF4A, TNFRSF12A, LRP8, CCDC51, MCCC2, DTX4, CST6, ZCCHC12, TNNI3K, SOS2, UTP23, RPUSD4, CRHBP, TLE3, AMY2A, CCL26, ATF3, SOD2, SLC9A7, ALK, MX1, TSC22D1, SRD5A1, VIP, CD74, KIF1B, SH2D4B, CD93, SLC39A12, KLHL3, TYMS, GPRASP2, CKS2, HFE, SYNJ2BP, KCNB1, SECISBP2, CD200, LUC7L2, PDCD2, GASK1B, TMT1A, SGPL1, MOXD1, INO80D, RRAD, EMP1, DNAJA1, ALDH1L1, LACTB2, CCDC24, KCNA2, MRPS14, SFRP1, SERPINA3, SPICE1, TUNAR, SHC4, AIF1, SLC10A4, PPA2, CLTRN, CUL3, STRBP, RIMS3, ITGB1, DMGDH, CLK4, SLC32A1, CHI3L1, DYNLRB2, BBOX1, LCN2, MLX, LRIG3, ADAM22, THAP10, GRM6, SLC6A11, ADAMTS8, DUSP9, GAD2, AQP3, CLK1, EFNA5, PROS1, KCNN2, WIPF3, GNS, SRI, TNFAIP8, COL1A1, ECPAS, SLCO1C1, CD300LF, RAB20, CRTAC1, RIOK3, FOLR1, ATP9A, STAC2, CRYM, LY6H, EMP2, DUSP5, ADCYAP1, ACLY, PRIMA1, FEM1B, ARHGAP15, STK32A, FIBIN, GLDN, HLA-DMB, CYB5B, HRH1, THAP2, AADAT, KCNAB1, HPCA, LUZP1, RGS4, ATMIN, SLC12A2, PROK2, ACTA2, ANKRD13C, CMTM4, CDH6, TRPC4, GART, DPY19L1, MAFB, MCM7, PPFIBP2, TNFRSF11B, MBLAC2, SMAD5, CD44, MEPE, TDRD9, PALLD, ZNF264, SMYD2, RBM3, CFAP65, FABP5, H2BC3, PTGR3, NCOA3, BCO2, TBR1, TKFC, CEPT1, LEPR, CCN4, DDX17, ZCCHC8, CA13, GTPBP8, NUDT4, MYO5C, SSX2IP, THBD, CTNND1, COL4A6, CDKN1A, TNFAIP2, NUAK1, CCDC80, ZIC2, EPC1, SUGT1, ZDHHC14, TMEM237, TTR, RBM4, SLC25A15, LGALS1, ADORA2A, NDST1, RORB, HUNK, S100P, CAV1, CREBZF, ARL4C, ASCL1, ANXA4, EFCAB11, ACHE, JAG1, DIMT1, RNASEL, WEE1, SMIM43, LRRC75A, ADM, PANX1, CPXM2, ATRN, PEX11A, IPCEF1, DST, UQCRB, PTX3, GATA2, POU3F2, PPP4R3B, RSPH10B, CACNA1D, FRAS1, B4GALNT1, EIF5, ZNF222, FNDC1, CHML, PAQR9, SFRP4, TNRC6A, SLC24A4, RTN4, KCNS2, BTD, ZDHHC21, CA12, SEC63, PPIC, MRPS11, GTF2H3, ZC3HC1, SERPINA5, PHACTR2, FST, AKIP1, NSG1, VSTM2A, CD59, SLC5A3, RHOBTB1, EPHB2, G3BP2, CALU, FAM219B, LIX1, SSR1, MLANA, SLC22A23, AMELX, GZF1, LY75, SNAP23, MPST, KRIT1, ATP6V1D, PYGM, ELOVL6, FAM13A, CFAP52, IRAK2, EXD2, ZNF555, MYOF, HLA-DQB1, SHANK2, TMEM14B, CPOX, F13A1, WSB1, COBLL1, CCDC14, BCLAF1, HAMP, TFRC, PLA2G4C, NFKBIA, WRAP73, EEF2KMT, MICAL2, HIGD1B, CIMAP1B, TTYH2, SEMA7A, MOSPD2, RC3H2, KLHL12, PPP1R9A, PLA1A, SOWAHC, MAOB, RAB3C, C3, HIPK2, P2RY12, COA5, HMGCS1, TCF4, CCSAP, FUBP1, CDK17, GPNMB, C6orf120, DENND1B, MNS1, ANLN, GNG7, PCDHB14, ADGRB3, BDNF, ZMYM4, PRDM2, SERTAD4, ASAP3, ADTRP, SOCS2, ZBTB41, RNF40, AKAP14, NEDD9, RORA, BIRC3, IRF1, RSPO2, MYH11, CTHRC1, WWC3, TMEM26, TSHZ2, ACCS, ISYNA1, MYLIP, ITIH2, SPAG6, PPP1R15B, COLEC12, KCNG3, BMP2K, PHF20L1, TPM2, MRC1, CYP39A1, EIF3K, VMO1, CC2D2A, TNFSF13B, ZNF217, DMAC1, ELAVL1, SAXO6, TTC23, TSHZ3, PCDH20, TRIM36, HPCAL4, CTXN3, GPSM2, DUSP16, DRP2, TENT2, F2RL1, UFSP2, SLC25A1, ST6GALNAC5, B3GNT5, HERC3, DKK2, AMER3, S100A4, BMAL1, GALNT15, AP1S2, CLEC4A, AKAP8, FKBP2, GPR161, TARBP1, RAB27B, SYT17, DSG2, TWIST1, KDELR3, SYNE1, KLK8, PDE7B, LZTFL1, FEZF2, BHMT, DBNDD1, TNFSF10, CEMIP, AGR3, LCA5, GIGYF2, PLN, SLC38A10, EPHX4, VGLL3, DISP1, DIPK1C, DMRTC1, CACYBP, PTAR1, LPL, RASD2, CAPN7, TAMM41, FOS, APLP2, PIP5K1B, FNDC9, CHI3L2, RAB2A, LRRFIP1, RIF1, NAGLU, PCDH18, S100A9, ESRRG, ENPP4, TRPM3, ENTPD1, USP49, PCNX1, CCDC77, DDHD1, MAGOHB, PGM5, IL18, SMAD3, DUSP10, ARHGAP5, MSL3, ARPP19, THY1, DSPP, TLL2, PLAC8, GPX8, SCN1B, FCF1, RBBP6, TSLIG3B, FSTL5, SASS6, ABI3BP, SNRPN, PCLAF, CPQ, COL1A2, VIM, PRDM5, TPK1, SNX32, GAPVD1, ERMN, OTOS, DSP, ST8SIA1, NEUROD6, EYA4, ARHGAP32, SLC7A14, LPCAT1, SNCA, RFLNA, EPHA6, CYBB, RASAL1, NADK2, PRPF4, ZDHHC2, EML6, RIT2, BIN2, ALKBH8, SGCB, ZNF441, ROCK2, CCL2, LRRC8B, ZMYM3, DNAJC25, CLCC1, ZNF567, TFDP1, AK5, SLC35G2, SUPT3H, PCDHGA4, CHIT1, ABCG2, DYRK2, KCNN3, FBXW7, ICAM1, B3GAT2, FOXP2, DRC3, LRRTM4, ZNF670, CD83, LMOD1, ART3, NPY1R, SMC4, ZC3H12C, B3GLCT, HLA-DMA, AGFG2, PCOLCE2, ZC3HAV1L, ZNF426, MMD, MAP3K12, DGKB, GFRA2, ZNF267, GLIPR1, RASL12, CAB39, SLC17A8, CMAS, HIGD1A, HAPLN2, ERBB3, SNED1, RGS14, TOM1L1, CTSH, CST1, ETS2, VEZT, FUT9, SGK1, CCBE1, HHATL, ENPP2, SIX3, BLOC1S1, PDK1, ITPR2, RNF175, RUNX1T1, TCN2, UBE2B, C1S, KLRC1, CBLN2, PRDX3, NCKAP1L, SLC24A3, LRRC17, PTGER3, KRABD4, NPY, DNAH7, TLR5, GLRA2

Column: cm9-134-1845-s001.xls-overlaps_between_1_and_2-ABCG2
Caption: Supplemental Digital Content
Genes (200): FCGR2B, CCDC80, ZNF267, FAM13C, CIB2, S1PR5, KCNE5, PDE10A, VMO1, ARHGAP36, ARRDC4, PDK4, PAQR8, HLA-DOA, NUDT4, MEF2C, PALLD, ITIH2, TTR, PDE6A, FKBP5, SLC22A23, DYRK2, AIM2, CXCL10, RBM4B, VIM, SGMS2, SGCB, BMAL2, DUSP6, TSPAN18, CTHRC1, KCNE4, SNCG, GCNT2, ANKRD13C, GPATCH2, HLA-DMA, COL6A3, CARTPT, DIPK1C, FST, EXD2, TWIST1, WWTR1, PTX3, LY86, LRRC17, SHROOM3, PRDX3, FAM120AOS, CDH6, PCDH18, ZXDA, PROM1, SV2C, CABLES1, ANXA1, KLHL24, TOR1AIP2, COL1A1, CALCR, CXCL8, CHI3L2, DNAJC1, RAB3B, LAMA4, PPP1R1B, VSIG1, CHI3L1, AIFM2, C6orf120, SLC36A1, RC3H2, SLC25A17, CA12, ATMIN, NMD3, PLAC8, FEM1B, THBS1, NR3C1, FMOD, PRICKLE2, SFRP4, BBOX1, FAM169A, CP, SYNJ2BP, CLK4, NDUFAF5, RAB11FIP1, LRRC57, EMCN, SBSPON, TRA2A, MAP3K20, CTNND1, RAB2A, NKX2-2, AGPAT3, HIGD1A, CD48, FIBIN, TNNI3K, IKZF5, SULF1, EDNRA, LGALS1, SLC1A6, ERBB3, LRRC75A, GADD45B, RASAL2, SLC17A8, EXOSC7, CLIC4, DUSP4, PEX11A, NPY1R, PRPH, CREBZF, RNF34, OPN3, CREBRF, WSB1, RXYLT1, SLC13A4, ELOVL6, PDZRN3, GZF1, CCN4, CX3CR1, TTC14, FRAS1, PMAIP1, LINGO2, LUM, TDRD9, KCNN3, EIF3K, STK4, SF3A1, SFRP1, CNMD, RASL10A, DOK5, TMEM100, GPAM, GNG4, TGFBI, DUSP5, PNOC, TUSC3, RIF1, RUNX1T1, OLFM4, PDCD11, HTR2A, INHBA, ZNF540, UGT8, DTNA, RPN2, SELPLG, PPP4R3B, HLA-DMB, CHORDC1, RORA, ARID5B, OLFM3, HS3ST2, SOX6, EPC1, ADGRG2, PRLR, SHC4, GIMAP4, PPP1R1A, RHOU, DIRAS3, GBP1, PLN, COL3A1, PAPOLG, TNFAIP8, LGALSL, SNAPC5, CYP1B1, GART, DUSP10, SERTAD4, LPAR3, C9orf152, SORCS3, BDNF, STK32A, PLXDC2, UTP23

Column: cm9-134-1845-s006.xls-Relationship_between_Genes-Gene1
Caption: Supplemental Digital Content
Genes (257): CLSPN, LRRTM4, RBBP4, EFHD2, CUX1, KCNB1, AKR1C1, ASXL3, CP, SETBP1, CYP39A1, POU3F2, CPQ, MKX, SEL1L3, RAB4A, MPZL1, AKT2, FAM169A, IPCEF1, KCNS2, CNMD, CREBZF, INO80D, LACTB2, LCP2, RRAD, B3GNT5, IKZF1, NUAK1, TTC14, ATRX, COL3A1, CCL2, ACOX1, TNNT2, TNNI3K, SI, LZTFL1, SFRP1, HELZ, DBNDD1, SLC45A4, COBLL1, ELOVL6, KMT5B, CIRBP, CREB1, PPM1L, COQ9, MED23, PLEKHA6, EYA4, SBK1, CX3CR1, PAPSS2, ZCCHC8, CHD1, ANKRD34C, KDM4C, EED, ATP2B2, OPN3, MAP3K12, ADAMTS17, PKNOX2, CTSB, GALNT7, FUT9, HEBP2, SH2D4B, CFAP90, TRIP11, ARL4C, CC2D2A, KLK8, SART3, PAPOLG, STX17, SLC16A9, ARID2, TIA1, EXT1, DDX17, BTC, MACROH2A1, ANGPTL2, MAML2, ITPR1, ZBTB41, STK4, FBXW7, PCDHGA4, ITPR2, CORIN, MEF2C, SDHD, SRPX, EFNA5, FOXO3, EXD2, ERI1, ZNF540, RASL12, METTL21A, RHOBTB1, BTD, CACNA1A, ROCK2, CYP1B1, GDPD2, TOR1AIP2, LPAR3, CRB1, CEMIP, ARK2C, CD44, COL1A1, GRIA3, CCNT2, CCDC90B, CPXM2, PIK3R1, SRRM4, RBM5, OLFML3, KLRC3, FBXL7, ANGPT2, SH3BGRL2, ART3, CLK1, RPS27A, NMB, BRWD1, SLC66A3, TESPA1, IFI16, B3GLCT, ARRDC4, NOP10, PREPL, PCBP2, BTN2A2, RIMS3, CTSH, FSTL1, NLK, CD52, ZNF605, RBM4B, KLF12, HSPB3, GPX7, LUZP1, CAMK2G, ANXA1, CDKN1A, SSX2IP, ANXA4, GGCX, GOLIM4, DNA2, CCDC14, LPAR6, SEMA7A, ADAM22, GEM, TPMT, PHF20L1, DRP2, GPR161, TOM1L1, GPNMB, ANGPT1, CD48, VIM, H2BC3, EP300, DNALI1, LRRC8B, GNA14, COA5, MFN1, PTGR1, CACNA1G, RICTOR, NXPH2, IFIH1, LRRK2, FGF1, COLEC12, KDELR3, COL8A2, SLITRK4, PTPRK, FBLN1, TNC, RORB, SPTLC3, CACNA1D, MAP3K4, TWIST1, SATB1, ITSN2, COL1A2, LRRC4, CHML, PPP1R17, HLA-DMB, OGN, F2RL1, FANCC, KDM5B, CEP68, FNDC1, FOXP2, RSPO2, HNRNPD, RANBP2, CLK4, DENND1B, NCBP3, COL12A1, GPX8, SCN1B, CD37, CHIT1, TTC23, EPHA3, CRH, GBP1, IL1R1, P2RY12, TBR1, GPATCH2, HTR2A, GALNT15, PPIC, STRBP, JADE1, TARBP1, RGS6, SECISBP2, AADAT, HLF, GNG12, GAD2, CNPY4, LRPPRC, ADGRB3, FOXJ1, AGR3, BICD1, HIGD1B, CTSK, NIN

Column: cm9-134-1845-s006.xls-Relationship_between_Genes-Gene2
Caption: Supplemental Digital Content
Genes (259): EXT1, FUT9, SH3BGRL2, RANBP2, SBK1, LRRK2, KDELR3, SOX6, MED23, TIA1, TARBP1, RBBP4, IPCEF1, RRAD, PKNOX2, SSX2IP, CCNT2, PRCP, ITPR1, RASL12, USP34, GDPD2, BICD1, EED, RIMS3, ZMYM4, ZNF365, HLA-DMB, GBP1, ZFP30, ATP2B2, CP, ZC3HC1, CIRBP, FANCC, PREPL, KMT5B, HSPB3, LPAR3, CORIN, TBR1, TRMT9B, GPR161, ZNF547, ZBTB41, OGN, LCP2, KLRC3, INO80D, WSB1, COL8A2, LUZP1, PIK3R1, ZDHHC21, COL3A1, STRBP, RBM44, PPM1L, IFI44L, SFRP1, FBXW7, KDM4C, TYMS, SETBP1, SPTLC3, RBM4B, MAML2, SLC44A5, CREB1, RHOBTB1, LRRC8B, CDKN1A, SCN1A, CHD1, H2BC3, NOP10, IFI16, KDM5B, SLITRK4, GOLIM4, PTAR1, CRB1, CACNA1G, FAM169A, EYA4, SRRM4, TNFRSF11B, ZNF605, LRPPRC, CTSB, FOXJ1, NXPH2, MAP3K12, ZNF248, SECISBP2, TOR1AIP2, PAPOLG, LZTFL1, RORB, CD48, GRIA3, SLC17A6, COL1A2, CNPY4, SATB1, HELZ, PPIC, TPMT, RSPO2, SLC16A9, IFIH1, NMB, MFAP3L, SHC4, CX3CR1, DENND1B, LRRTM4, EFNA5, TRIP11, ZNF641, MEF2C, XAF1, GPX7, CACNA1D, PCDH18, MNS1, ZNF540, CYP1B1, TIFA, STK4, LPAR6, PLEKHA6, F2RL1, SLC45A4, SH2D4B, PCBP2, ART3, PHF20L1, SLC66A3, GPATCH2, HNRNPD, RBM5, KCNS2, EXD2, PCDHGA4, SPICE1, LRRC55, CPXM2, COQ9, SRPX, FBLN1, CACNA1A, RICTOR, CPQ, SRI, DNA2, CUX1, TRIB1, CLK4, TREM2, NUAK1, GPX8, TESPA1, SEZ6L, ROCK2, CAMK2G, STX17, GAD2, DNALI1, TNFAIP2, MAP3K4, PTGR1, COA5, ANGPT1, ZNF780A, P2RY12, RPS27A, SRSF11, TWIST1, GEM, ZMYND8, JADE1, NIN, SAMSN1, GNG12, CEP68, GNA14, ZSCAN23, TOM1L1, SDHD, PAPSS2, ITPR2, IL1R1, HTR2A, ZMYM6, CCL2, COL1A1, RAB4A, LRRC4, MPZL1, LACTB2, TTC23, MS4A7, SORBS2, SART3, FNDC1, TNRC6A, PTPRK, TCERG1L, TNNI3K, ZCCHC8, POU3F2, RGS6, SI, ZNF518A, IKZF1, ZNF655, MFN1, KLK8, HEBP2, CTSH, TYW2, ARK2C, TNFAIP8, HIGD1B, WWTR1, MOXD1, CHIT1, ITSN2, OLFML3, FYRD1, RPUSD4, METTL21A, ZNF264, CFAP90, TNC, PMAIP1, CLK1, SEMA7A, VIM, FBXL7, TRERF1, GPNMB, CRH, OPN3, SEL1L3, CNMD, NLK, TTR, CEMIP, DRP2, SCN1B, TNNT2, KCNB1, MKX, HLF, CD52, FGF1, FOXO3

Column: cm9-134-1845-s006.xls-Gene_properties-gene
Caption: Supplemental Digital Content
Genes (313): ZFP30, TTC14, HEBP2, NXPH2, SRI, GDPD2, SPICE1, ZNF264, GNG12, DENND1B, PRCP, ACOX1, SLC45A4, EFHD2, TRERF1, COBLL1, GAD2, MAP3K12, PTPRK, AADAT, ZMYM6, EXT1, CCDC90B, FYRD1, RORB, ZDHHC21, RSPO2, LRRC55, SLC17A6, SRPX, KDELR3, BTD, KDM5B, GPNMB, SATB1, FOXO3, GBP1, GALNT15, SCN1A, COL1A1, FBLN1, LCP2, B3GNT5, SLC16A9, ANGPTL2, RRAD, COL8A2, SH3BGRL2, CTSH, GGCX, ADAMTS17, CREBZF, TYMS, CCNT2, B3GLCT, KMT5B, STK4, TTR, ITSN2, CCDC14, ZSCAN23, EP300, CRH, CTSK, AGR3, PCDHGA4, MOXD1, ITPR1, COL3A1, OGN, EXD2, CUX1, TNNI3K, COA5, LPAR3, ZNF641, PREPL, NMB, CACNA1A, CNPY4, ANGPT2, PPM1L, ART3, COLEC12, ADAM22, BTN2A2, CEP68, CD52, SEL1L3, MKX, CHML, CCL2, RBBP4, SEMA7A, CEMIP, ZNF547, CTSB, TPMT, DDX17, ANGPT1, SRSF11, GPX7, CIRBP, BTC, OPN3, GRIA3, HELZ, TNC, SDHD, ZNF655, RGS6, RPS27A, RPUSD4, TTC23, RASL12, BRWD1, MS4A7, MFN1, WSB1, PCBP2, PPP1R17, LRRC8B, ARK2C, ATRX, SRRM4, TOM1L1, CD37, MNS1, GPATCH2, LRRK2, POU3F2, CYP39A1, TRMT9B, NLK, CHD1, ZCCHC8, ZMYM4, VIM, MACROH2A1, ZNF248, RIMS3, CFAP90, KCNS2, LACTB2, PHF20L1, SAMSN1, ARID2, GOLIM4, FBXL7, SCN1B, GPX8, ADGRB3, PAPSS2, CACNA1D, TWIST1, NUAK1, PMAIP1, USP34, RBM4B, MED23, H2BC3, PTGR1, FBXW7, PPIC, TIFA, SHC4, TYW2, PCDH18, INO80D, TRIP11, PKNOX2, FNDC1, ARRDC4, SEZ6L, EYA4, HTR2A, LUZP1, HSPB3, CPXM2, GALNT7, COQ9, TBR1, MEF2C, TNFRSF11B, RBM5, FANCC, TOR1AIP2, TNFAIP2, MAP3K4, CDKN1A, HLA-DMB, HLF, AKT2, KLK8, OLFML3, KCNB1, KLRC3, CLK1, TREM2, MPZL1, JADE1, RBM44, TIA1, DRP2, STX17, ITPR2, EPHA3, ZNF518A, ZC3HC1, F2RL1, METTL21A, ATP2B2, LRRC4, SSX2IP, IFI44L, SPTLC3, STRBP, LZTFL1, DNA2, ZNF365, KDM4C, CAMK2G, EFNA5, PAPOLG, SECISBP2, IKZF1, DBNDD1, TESPA1, TNNT2, HNRNPD, CLSPN, CLK4, SLC66A3, IL1R1, RHOBTB1, SBK1, SOX6, CD48, GNA14, FAM169A, FGF1, CX3CR1, RAB4A, ANXA4, NIN, PIK3R1, RANBP2, CHIT1, CPQ, CRB1, FSTL1, TCERG1L, SETBP1, ZNF540, ROCK2, ZMYND8, WWTR1, P2RY12, FOXP2, TRIB1, PTAR1, ZNF605, IFIH1, RICTOR, XAF1, GEM, NCBP3, NOP10, SART3, ZBTB41, EED, CYP1B1, CNMD, IPCEF1, CD44, SLC44A5, ARL4C, TNFAIP8, MAML2, PLEKHA6, IFI16, COL1A2, TARBP1, ASXL3, CC2D2A, ELOVL6, LRPPRC, LRRTM4, DNALI1, SFRP1, CORIN, CP, KLF12, ERI1, HIGD1B, GPR161, TNRC6A, ANKRD34C, SLITRK4, SORBS2, AKR1C1, ZNF780A, MFAP3L, CACNA1G, BICD1, FOXJ1, FUT9, CREB1, ANXA1, COL12A1, SH2D4B, SI, LPAR6

Column: cm9-134-1845-s007.docx-0-Gene_name
Caption: Supplemental Digital Content
Genes (9): PIK3R1, ITGB1, COL3A1, LAMA4, FN1, SHC4, ITGA9, COL1A2, ARHGAP5

Column: cm9-134-1845-s004.xls-Genes_of_pathway-gene_name
Caption: Supplemental Digital Content
Genes (106): EDNRA, DNALI1, SEC63, CRY1, FPGT, KDELR3, CTSK, COL3A1, EPHA3, EPHA5, CMAS, CRNKL1, TNNT2, KCNB1, KDELR2, PLIN1, COLEC12, MAP3K13, EP300, HRH1, MTREX, TYMS, PMAIP1, SDHD, MET, COL6A1, CTSH, PAPOLG, TNFRSF11B, MEF2C, CCL2, CFH, SMO, FBXW7, GAD2, PDHA1, CYP1B1, GALNT7, HERC3, BTD, CCKBR, SFRP1, RHOBTB1, COL1A2, HSP90AA1, TNFRSF12A, STX17, GNG12, GPX7, FOXO3, MYL6, CP, FGF1, CAMK2G, SLC33A1, CD48, MAP3K4, CD44, ITGA9, MASP1, PAPSS2, SSX2IP, B3GNT5, LCP2, UGT8, CHIT1, ITGB1, ITPR1, ELOVL6, CACNA1G, ACOX1, SMAD7, SI, ADI1, CACNA1D, GRIA3, RPS27A, ETS2, DAB2, PRICKLE2, PLXNA2, STK4, MAML2, IFIH1, CDKN1A, AADAT, GALNT15, PIK3R1, SRSF1, MAP3K12, HS3ST1, THRB, ARHGAP5, MPZL1, SPTLC3, HTR2A, GNA14, JAK2, SHC4, HLA-DMB, CRH, CD68, CFI, PIGB, LPAR6, SGPL1
